Paper: PMC10718809
Gene lists read by software from the paper's tables and supplementary files (Rummagene). Names were converted to human gene symbols, whatever the organism studied; row order is not kept.

Column: skad115_suppl_supplementary_material.docx-0-Gene_name
Caption: Eraser (Perfect Real Time RR047A, TAKARA). The primers used for RT‒qPCR are listed in **Supplementary Tables S1 and S2**  Click here for additional data file
Genes (8): ACTL7A, AMHR2, FGF1, GATA4, ID2, IGF1, LAMA1, WNT4
